Paper: PMC7696527
Source: Rummagene, which extracts columns of genes from supplementary tables. Genes are given as human symbols even where the study used another organism, and not in the table's order.

Column: cancers-12-03368.nxml--Gene
Caption: potentially sustain melanoma stem cell fitness. In detail, the complete list is available as **Table 1**  List of 25 top genes relevant for melanoma stem cells and resistance to target therapyMAP2K1JUNRXRGCPT1AAKT1BRAFPPARAATF4PPARGC1ASCDTFAMHIF1AMITFMTORSERPINE2AXLMLANANFKB1SOX10TP53YAP1TEAD1TAZNGFRKDM5B
Genes (24): TP53, MLANA, MAP2K1, NGFR, TEAD1, SOX10, RXRG, AXL, CPT1A, HIF1A, YAP1, BRAF, MITF, NFKB1, PPARA, AKT1, PPARGC1A, KDM5B, JUN, ATF4, TFAM, MTOR, SERPINE2, SCD
